Paper: PMC12127631 (part 6 of 12)
Gene lists read by software from the paper's tables and supplementary files (Rummagene). Names were converted to human gene symbols, whatever the organism studied; row order is not kept.

Column: mmc3.xlsx-6-gene
Genes (2496): SPOP, SDCBP, IMPA2, STXBP2, RPGR, DTWD2, FGR, S1PR2, PLOD1, TRIQK, JUN, GPAT4, BSCL2, WDFY3, NRIP3, TESK2, CHRAC1, PARP12, ARPC3, SNX18, ANKUB1, CLEC12A, PSMA6, SUPT4H1, LY6E, KDM2A, PLEC, FUCA1, KCNK13, PTGS1, TPRG1L, MAFB, HEG1, STX11, DIPK2A, SUFU, RBM47, GSAP, RRM2B, MTSS1, MCOLN1, NLN, ARHGAP17, ARID3A, EXOC3, REV3L, LRRK1, RAB6A, EVI5, SCAMP1, LARP4B, AHRR, RIN2, SIRPB2, RSAD2, ZBTB20, LACTB, LYSET, HBP1, HIPK1, OASL, MMP14, UBXN11, RPS6KA1, PIK3R1, HSPBAP1, UTRN, ODR4, MCFD2, YIPF3, PLIN3, DAGLB, METRNL, SLC4A8, ID2, IDH1, HLX, MORC3, FBXO34, ADA, SLC35F6, PMP22, CPED1, SPRED2, CD84, AP2S1, POLR2J3, SMAD5, SIPA1L3, CAMK1D, NBR1, TRIM44, CDC50A, ANKDD1A, MFSD12, GPX4, BCAT1, HERC1, TRMT1, TOR2A, APP, TIMP2, CRADD, CHMP2B, ARRDC3, SNX24, TBC1D1, GRN, LMO2, PGS1, CSF3R, IL6ST, SMCR8, FRY, CD101, SRC, SMURF1, RELT, TRPS1, ZYG11B, S100A8, DNM3, PRKAR1A, LILRB2, LPXN, MPHOSPH6, GNS, PLEKHM2, NDUFV3, RABGEF1, CTIF, GPD2, PLPP3, ATF7, ELOVL1, DMXL2, PPP3CA, IRAK1, RNFT1, TBC1D2, PIGBOS1, BLOC1S2, IFI6, GABARAPL1, TBC1D22A, TALDO1, BACH1, C3orf62, PHAF1, ACOX1, TBC1D8, AP3S1, HS1BP3, TNKS2, ZFAND2A, UBA1, OSGIN2, ALDOA, VCAN, LILRB4, TACC1, STAT3, COLEC12, NID1, GLCE, CMPK2, MPDU1, BANP, CUX1, ADAM17, ZBTB46, ANKRD50, TBC1D14, WDSUB1, CTBS, HLA-E, ATAD2B, HDLBP, GIT2, PER1, EYA3, ST14, DAPP1, MRC1, PTPRJ, SLCO3A1, PPP2CA, DDX59, PTPN12, ST3GAL6, CANT1, SNX30, COP1, PDIA3, PDE4B, SSBP2, DYRK1A, TMEM219, ACP2, ISG15, FEM1B, STOM, GPR137B, ZFC3H1, PLXNC1, RHBDD2, RIMOC1, FYRD1, TWF2, FMNL2, ARHGEF11, SLC15A3, IL15, RMND5A, CAPZA1, SYK, CD163L1, TJP2, TNFAIP8, C5AR1, INSIG1, SLC36A1, PLEKHF2, SLC15A4, HS3ST1, RNF24, CAMKK2, ZCCHC14, UBE3A, YIPF4, HINT3, BLVRA, LPAR1, STXBP5, LILRA6, S100A12, GNAS, SERTAD2, GAS2L3, APMAP, C3AR1, PDXK, KLHL9, CHST15, DDX3X, ARMCX4, MMP19, FAM50A, LPCAT2, PEA15, IFI30, VPS35L, HLA-DMA, TSEN34, RBPJ, PIM3, WWP1, MGLL, SELENON, NPTN, C9orf72, GMPPA, IL1B, TP53BP2, WDR26, UNC13B, DHRS9, MSRA, OXR1, VAV2, LRRK2, COPS7A, COTL1, IQCE, EIF2AK2, WBP1L, MFSD1, YPEL2, NIPBL, TFEC, ARFIP1, ZMYM6, CTNS, HNRNPH2, BCKDHA, AP1G1, SAT2, DOK1, MANBA, PELI1, ZNRF2, SLC61A1, SYNJ1, MGRN1, UQCRC1, OLFML2B, GPATCH2L, PTTG1IP, EGR2, ABCD1, LAPTM4A, SIPA1L2, SERF2, COMMD8, ABTB1, TMEM268, DNMBP, ACP5, NRIP1, TMEM164, ATP6V0D1, SLK, TENT5A, ZMAT2, LRRFIP1, SPHK1, FER, TRERF1, ASRGL1, FLII, CERT1, CNPY3, AGPAT2, IRS2, ARID5A, RAB13, PLK3, HIPK3, CHMP5, PSAP, CHST7, SOCS6, LGMN, TLR5, BLVRB, DNASE2, LYST, BAIAP2, GNA15, EMP3, WDFY1, LRP12, PRCP, IER3, HERPUD1, TTC7B, CD59, AKAP10, EIF4G2, HK1, SLC7A8, MTPN, VPS26A, TMBIM6, TMEM163, RNF11, RLF, NR4A3, BCKDK, STAM2, CYTH3, HCK, RAB5C, CLOCK, CYFIP1, ZFP36L2, SPACA6, PTPN18, CLEC4A, CLMN, ITGB1, UNC93B1, CD300E, MS4A4A, ABCC5, WIPI2, ARMC9, TMCC3, RGS12, SIRPA, MPEG1, TNS3, MMGT1, RAB42, NR1D2, PPP1R18, PRDM4, DDX60, EXOC5, MAN2B1, STAB1, SMIM3, IL1RN, DCTN1, UBL3, DERA, TPRA1, ST3GAL1, OAZ2, SEMA3C, SLC25A25, TMEM106A, ZNF267, GALNT7, CTSO, UBE2D3, GCNT2, FOSB, UBE2D1, RAB21, SOAT1, CHMP4B, HTT, ATP1B3, SLC43A2, WWC3, PKIB, PINK1, ROCK2, IER5, OSTM1, MAFF, NAIP, VTI1A, ACER3, CD33, IFI35, TDP2, PKN2, DHRSX, VAT1, IRF2BP2, NLRC4, RSRC1, CREG1, MYOF, FEZ2, CLEC5A, NDST1, PPIL4, XAF1, RBM23, PFKFB3, NOTCH2NLA, C5orf15, MED13L, CMIP, TMBIM4, TMEM120A, RHOC, B4GALT5, TCP11L1, ZNF281, SECTM1, ARRDC4, ZNG1B, SGMS1, RALA, AMDHD2, NPL, ABHD2, NBPF14, MYL6, KIAA0232, VAV3, TEP1, SERPINB1, CHMP2A, CYBRD1, NUS1, EPG5, SAMD4B, FAR1, SLC35E3, BLOC1S6, TLR2, CTSS, STMP1, LAMP2, CNTLN, UBE2J1, NFKBIA, TIPARP, DCTN4, MOSPD2, RASGRP3, WDR45B, RC3H1, GLT1D1, SHTN1, CHSY1, TFE3, NTAN1, GRB2, CHMP3, CYP27A1, HSD17B4, NICOL1, DOCK5, IFRD1, PITPNA, EGR1, MAP2K3, TMEM165, ARHGAP10, RASA4, HLA-DPA1, CPNE2, FMR1, RXRA, DCPH1, UGGT2, DCBLD1, OS9, EFCAB14, HCLS1, RAP2C, PPIP5K2, ZYX, NFIC, IRF9, CHP1, JDP2, SMIM15, TM2D2, RSPH3, SLAIN2, NRBF2, MAGT1, AQP9, SNAP29, MCRIP2, ASGR1, SLC23A2, STX7, TMED2, NFE2L2, DAZAP2, BLTP2, RNASE6, SLC4A2, SRGAP2C, ZNF24, TAX1BP3, ZNF532, SMIM30, NUBP1, UBAC1, NUDT9, PRXL2C, NSF, SFXN5, DOK2, LYZ, GPSM3, KLF3, CORO1C, RANBP2, ST8SIA4, SERTAD3, STK40, KMT2C, FAM20A, FERMT3, HGSNAT, IL4I1, ITM2B, IL18BP, ANO6, ARHGEF2, SDC2, NUP62, SPG21, ITGA5, MNT, SOCS3, FBXL5, MAFG, ENOX2, NQO1, NCSTN, C6orf120, HMBOX1, TNFRSF1A, SLC16A10, KDM1B, WBP2, PRKD3, TXNDC11, AFTPH, PTAFR, PGD, NFAM1, RAPH1, RTL5, CCDC50, MAP3K8, SLC2A13, TMEM127, RNF217, LRP1, ATRN, CLEC7A, SECISBP2L, SSH1, OTUD1, NFE2L1, FCHO2, MAP3K2, TPST2, AFG2B, SLC27A1, TEX261, DYNLT1, BCL10, EIF4EBP2, C1orf162, RIPOR1, DOK3, TCEAL4, TPP1, SLC16A6, MORF4L1, RNASET2, TMEM43, CREBBP, ADGRE5, SLC39A11, ARHGAP32, H3-3B, AGFG1, CTSH, CHMP1B, STK10, HMOX1, FOXO3, NFKB1, TRAPPC8, CITED2, MAP3K20, EXOC4, DOCK1, AGGF1, SCARB2, FHAD1, NR4A2, WASHC2C, CAST, UBAP1, USP32, ITCH, RB1, CLIC4, CPEB4, DSC2, CDKN1A, SPINT1, NFIL3, TUBA1A, UBE2E3, ZDHHC3, ABCA1, SLC11A1, TMUB2, TLR4, COPA, KCTD12, SVIL, STARD7, C5AR2, ARHGAP31, CYTH4, NAA50, JAKMIP2, PLEKHM1, CAPN2, TRIP12, GLIPR2, BCAP31, CERS2, MS4A7, GZF1, SFT2D1, CCRL2, ADK, PNRC1, RUBCN, SERINC2, USP4, MX2, FUOM, PLCL1, PDCD6IP, ZNF467, PRDM1, CTSL, DDIT3, RAP1GAP2, PARL, CHML, APOBR, MAPKAP1, CUL4B, KYNU, SRGAP2B, SLC8A1, INIP, NUDT3, RFX2, WAS, STK3, RHOQ, M6PR, NMI, ITGB5, DYNC1LI1, VMO1, MKRN1, LDLRAD3, ATP6AP1, STX5, CCDC88A, ZFHX3, TOR1B, PPP1R9B, FPR1, LST1, SLC30A1, SPIRE1, WDR91, IFIT1, HPSE, LEPR, ATP6V1B2, TLE4, ETS2, NF1, MYD88, CNIH1, KMT2E, SERINC1, EFTUD2, RASAL2, CTBP2, GABARAP, RNF41, DAPK1, SH3TC1, YPEL3, ZFP36L1, SYAP1, TCF4, IER2, TBK1, ARPC4, IQGAP1, CD74, SDC4, ATF6, RHOT1, DOCK2, CPEB3, TGFBR1, ZNF331, FSD1L, ARL11, CD36, RAB34, LAIR1, CRTAP, ADAP1, FPGT, RCAN1, ENG, ELF4, SLC25A13, CBL, DTX2, LPCAT1, NUP214, ARID4A, SCO2, PLEKHM3, SEC22B, CLN8, CCDC71L, FAM168A, BRI3, ADCY7, PTPRM, MAP3K3, ZNF746, STX4, IL1R2, PPFIBP2, PRKCE, PCMTD1, ARL4A, CLIP4, CPPED1, GDAP2, MTMR14, RCBTB2, CELF1, ATP11A, CCPG1, AGAP3, ATP6V1H, ZFAND5, ZBTB7B, UBE4B, ARHGAP18, EPSTI1, CSTB, WWC2, TLR8, CXorf38, TBC1D9B, C6orf62, AP2M1, ATP9B, LIMS1, HSBP1, CLN3, CYB5R1, CASS4, TMEM205, SAMD9, LEPROT, TET3, SIGLEC1, RTL8C, GNG5, KLF6, EFHD2, VPS35, WASHC2A, TXNIP, GLUD1, GGA2, HPS1, GSR, BLTP3A, PACSIN2, CHD2, DYNC1I2, IER5L, SULF2, CD86, ACSL1, WDFY4, GPCPD1, TYW1B, RTN3, PTGFRN, IFIT2, SIPA1L1, PITHD1, MROH1, RNF145, TRAPPC11, EGLN1, FCGR2B, COMMD5, SETDB2, HELZ2, SEC16A, IL10RB, RBMS2, HEXA, JARID2, PLEKHO2, TPD52L2, RNF13, TYROBP, TCIRG1, RAP2A, CPT1A, FAM91A1, NAV1, PPP1R15B, FBXO11, TMEM131, EPC2, SH3BGRL3, SH3BGRL, GNB2, TET2, VSIR, ACADVL, SAMSN1, ATP6V0C, FPR3, ARL8A, TENT2, CCL2, RAC1, CD163, MVP, SLC49A4, PDE4DIP, IFNGR2, HVCN1, SMAD7, CCSER1, NAGPA, KLF11, TSC22D1, RAB7A, LRRC25, ALDH1A2, BMP2K, INPPL1, STK38L, MARCKSL1, PKM, OSBPL8, TMEM170B, TMBIM1, ATP10D, NAGK, USP9X, FNIP2, ERBIN, PDLIM7, NR4A1, ST18, PML, SRGAP2, ROCK1, SLC38A2, IRF7, QSOX1, LIN7C, ACOT13, KIF1C, BMF, SRD5A3, ZEB2, GCLC, DYNLL1, RNF146, FCGR3A, ARHGEF40, IL17RA, IVNS1ABP, IRF5, LAT2, APAF1, SAMHD1, UBE2W, GDE1, ZBED11, IGFLR1, INPP5F, G6PD, ATP6V0B, CREB1, PC, GPR107, FERRY3, RAB35, DMXL1, NRP2, LXN, PARP9, CALHM2, TGIF1, SLC26A2, KLF10, KLF9, SLFN11, SNX12, ITPRIPL2, BIRC2, PSEN1, CAP1, KAT8, AKR1A1, TUBB6, AIF1, NBN, SH3BP2, SEC62, LONRF1, PACC1, ABHD13, OAS3, NRROS, FAM13A, SLC35F5, SDCCAG8, DICER1, GAPT, ADIPOR1, SNX8, RHOB, EVI2A, BST2, TRIM38, SPART, FLVCR2, DUSP2, PLXDC2, SLC1A3, CD53, CCDC159, RAP2B, CASP1, HOMER3, UST, MOB3B, ATP6V0A1, GGA1, GSTO1, SLC37A2, HIPK2, EMP1, LRMDA, NEU1, ATP6V1E1, MXD1, COMT, SEMA4A, TMOD3, PARP14, OPHN1, NOD2, CSNK1A1, HSD3B7, TMEM70, CAPG, LGALS2, TMEM167B, ALDH2, LASP1, AZI2, ZNF804A, UBE2L6, PJA2, VPS18, TICAM1, BTK, DHX34, ZRANB1, TWF1, FCER1G, ACIN1, EMC10, BICD2, DYNLT3, PHLDA2, ACSL4, PPT1, MICU2, RIPK2, THEMIS2, PAPSS2, SPTLC2, EVA1B, EPN1, BPNT2, ARHGAP24, TPM4, USO1, GPR108, NAGLU, KIF13B, PCSK5, GNPTG, TIMP1, ME1, PDE4A, FABP5, PAN3, MYO5A, KCTD7, ZFAND3, GNPDA1, RNF114, GADD45B, TRIO, PEAK1, NUMB, MAP7D1, NAALADL2, MID1IP1, NDEL1, PLBD1, MCRIP1, SPI1, AP3B1, DNAJB6, RAI14, BCL2A1, GCA, DENND5A, DNAJC13, TBC1D4, PRDX1, PTGR1, PLA2G4A, DPH3, FBXW11, HIF1A, C17orf67, ANKS1A, VASP, SMOX, GALC, ADAM10, SIK2, HPCAL1, ACVR1, ALDH3B1, OGFRL1, MMP9, B3GNT5, MAP3K7CL, HDAC4, VPS37B, NAB1, TOR1AIP2, SPEN, RGL1, NHSL2, IQSEC2, TPMT, SHB, RRP12, HLA-DQA2, TRAPPC5, RAB5A, PPCS, CCDC93, RASA1, YTHDF3, ARHGAP21, SFXN3, HIP1, KDELR1, IL6R, ZDHHC7, CDV3, FRAT2, TUT7, DPEP2, SRGN, ARSG, NEDD4L, ZNF318, APOL6, SPOPL, EIF4EBP1, B4GALT1, KDM3A, ARHGEF10L, PELI2, MYO1F, GMFB, CIITA, OTULINL, ABCD3, ACVR1B, ERGIC1, GALNT6, ABHD6, TM4SF19, USP25, SAV1, USP8, PLA2G15, LPGAT1, CDC42BPB, ABI1, TM9SF3, PFKFB4, DRAM2, TUBGCP2, SNX13, TNFRSF1B, LTBR, RNF144B, ZNFX1, ACBD3, EFR3A, CEPT1, MAPK6, TNFSF13B, HSP90B1, RNF139, CPM, ATG16L2, BTF3L4, SQOR, FBXO30, HERC6, NCKAP1L, CARD19, TNFRSF21, CRYBG3, TGOLN2, SLCO2B1, TTC7A, TMEM123, ZDHHC20, HERC5, NAPA, ZNF333, CD300LB, ERC1, R3HCC1L, EEPD1, CTNNA1, FCN1, BNIP3L, SPAST, PIP5K1C, RRAGD, COLGALT1, LILRB3, AGO1, NCOA2, RHOG, DUSP18, DAP, JKAMP, ADI1, GBA1, DEDD2, RNF181, RAB39A, ETNK1, SNX11, RNF185, HACD2, CTNNBL1, SNX3, B3GNT2, IFITM3, TRAF6, CDC42EP3, MTMR10, BRWD3, CD83, NSFL1C, RNPEP, TNFRSF10B, IDS, JMJD1C, ELF2, ZFP36, TMEM167A, NIPSNAP3A, LYN, NCOA1, HTATIP2, TAX1BP1, MARF1, CFD, ZSWIM6, KIFC3, BTBD7, FAM135A, PIKFYVE, CYB5R3, VPS37C, ITGAM, IRGQ, WSB2, USP40, SH2B3, CSGALNACT2, LGALS8, NFXL1, NPC2, PMFBP1, FLOT1, SNN, COXFA4L3, NRG1, KIF13A, MBP, CXCL3, TSPAN3, ITPR2, TRIM22, TRIM21, RAPGEF1, ANXA1, ATP6V1C1, IRF2, IL10RA, PIK3AP1, GNA13, TSC22D3, TESK1, PRMT2IP, TSHZ1, CCNG2, CPQ, PIK3R6, CAB39, ENY2, IRAK2, MXI1, ARHGAP26, RNF40, OSBPL1A, PICALM, FGD4, PIK3CB, MMP24OS, CEBPG, HEATR5A, ADAMTSL4, PRR13, PLXND1, S100A10, CCDC149, ZNF395, GPNMB, PHF20L1, PDE8A, SEC14L1, MAP1LC3B, PBRM1, ELL2, FIG4, SNX27, SLC38A6, ORAI3, GPR162, BAG6, ABHD5, TOM1, ARHGAP6, MTCL2, CAMSAP2, WARS1, TANC2, CD58, FAM114A1, DSE, SIRT1, YTHDC1, ARFGAP3, MEGF9, GAB1, SDS, CSF2RA, PCBD1, MACF1, SQSTM1, NDRG1, ERLIN2, FOXN2, WDFY2, SRA1, GAB2, H3-3A, DOCK7, RELB, LYSMD2, GLUL, SLC6A6, LATS2, IL1R1, MRAS, CPD, RNF6, STXBP3, ETF1, TLR6, RIN3, SNX9, MAFK, HUS1, SORT1, CARD6, CNDP2, GNAQ, SLC45A4, CDCP1, RAB11FIP1, CALR, SLC44A1, SHISA5, SMCO4, STARD3, PECAM1, NR6A1, AHCYL2, RPS27L, INF2, DEF8, EREG, STX10, DUSP23, GOLGA7, WDR1, ZNF577, PGPEP1, LILRB1, TSC22D2, ARL8B, F11R, ZFYVE26, PABPC4, H6PD, MITF, ATG7, CEBPD, PRKAG2, BMPR2, DUSP3, SLC27A3, DNAAF9, SWAP70, ARMC2, FNDC3B, IFI44, TMED7, ITPR1, S100A6, VTI1B, ACSL3, RHOA, ZNHIT1, KANSL1L, MICU1, PCBP1, L3MBTL4, LCOR, CD151, CD9, RAB14, VPS8, LIPA, PGGT1B, RALB, CALU, DNAJC5, SDSL, SLC35A5, IGF2R, VEGFA, RPS6KA2, RAB3GAP1, GOLGA5, HLA-DRB5, RTN4, SYNJ2BP, UBE2R2, PAX8, ATP2B1, PHC2, CEBPB, CPVL, ARSB, CPEB2, NFKBIE, FAM234A, APC, CAMSAP1, CHM, NOTCH2, BIN3, MAP3K1, RASSF4, GNB4, CIMAP1B, ZBED1, HK2, CYB561A3, SEPTIN10, RGS1, NPIPB5, SLAMF7, PDP1, MTFR1L, ATP13A3, HSPA1A, SIK3, LAPTM5, S100A4, PNPLA6, PHLDA1, SLC25A19, GNAI3, USF1, LPP, AGTRAP, RIGI, PLAUR, ELF1, MCL1, NCF4, RHEB, ZNF787, GSDME, ITPRID2, GNB1, MEF2A, HLA-DPB1, SKAP2, ACTR3, RNF2, LHFPL2, RBM18, LITAF, SCAMP4, PDXDC1, TLR1, CREB5, LMNA, XYLT1, SCPEP1, RTN1, ZNF263, ST3GAL2, RAB10, BTG2, MOB1B, PPARD, ATP6V1F, MEF2D, APH1B, TMEM140, ANXA2, KLF4, GPR35, MEF2C, SPAG9, N4BP1, APBB3, ATF5, CYBB, CAB39L, PTBP3, NRBP1, DENND1A, GALNT1, AHCYL1, SHKBP1, DDX3Y, BORCS7, GLMP, PPTC7, AGPAT4, MYO15B, NABP1, STARD13, RUFY3, ATP10A, TPCN1, ANXA5, ATOX1, ADA2, HLA-DMB, TRIM8, CD4, OLR1, PIK3CA, ACTR2, OAS2, LRRC8D, SLC68A1, MTHFR, BEST1, DDX60L, GAS7, CSRNP1, CLCN5, LAP3, PSTPIP2, FAM110A, SERINC3, TM9SF2, KMT5B, SERTAD1, ZBTB34, TMCC1, MPC1, ITGB8, TTYH3, THBS1, KMO, CD109, P2RX7, TGFBI, SBF2, CXCL8, CES2, FGL2, PBX3, CIAO2A, TTLL4, SAMTOR, TMEM63B, TCF12, KRCC1, DPYSL2, EPAS1, ARF4, VAMP7, UBASH3B, UCP2, ACVR2A, WIPI1, PPP1R15A, VAMP3, XIAP, SIGLEC7, SNX6, SGPL1, RREB1, LPAR6, CREB3L2, ST3GAL5, HLA-B, IRAK3, APLP2, PTK2B, FLNA, PTP4A2, MGST1, HSD17B11, CTSA, MLXIP, SLC11A2, NCF1, DVL3, IRF2BPL, PLSCR1, MAPK1IP1L, BCL6, NMNAT1, PRAM1, SGK3, NCOA4, TAOK1, CYB5R4, RAD23B, NBPF10, NIBAN2, SEC24D, MX1, NT5DC2, FTL, CSDE1, CLCN7, VEZF1, CACUL1, LCORL, TMEM144, ASAP1, NISCH, SLC8B1, HYOU1, NKIRAS2, ARRB1, BLOC1S1, ZBTB43, OTOA, ARMH3, KIF16B, PFDN5, RIC1, ITPRIP, WHRN, SLC36A4, GLIPR1, AMZ1, ZZEF1, CTDSP2, PLA2G7, KIAA0930, CALCOCO1, ARRB2, PPP1CB, REPS2, TASL, NCF2, CD180, NCS1, MS4A6A, DNAJB12, IGSF6, PAPOLA, ZC3H3, PPARG, NPC1, GSN, SNX2, FBXO38, ZNF438, VRK2, RPN1, CUEDC1, CTSZ, REL, PIP4P2, MTF1, ANXA4, STAT2, MALT1, CDK14, ADAM9, PIAS1, SGTB, S100A11, PLAGL1, SLC7A7, SLC31A1, PLOD3, RNF130, TNFAIP3, APPL1, CCR5, C1orf122, SHOC2, RRAS, AFF4, PLAA, TRIM5, NENF, TYMP, XRCC4, RGCC, AP3S2, OXSR1, MGAT4B, ARHGAP12, DUSP10, ARAP1, DENND4B, AHR, SPNS1, GRAMD4, BCLAF1, RESF1, LIMD1, ABL2, SORL1, SH3GLB1, PI4K2A, TAF7, THBD, VPS13B, CD14, CD99, TOPORS, SLC39A1, CPNE8, SIGLEC9, NCOR2, YBX3, PRKCD, ADO, IFITM10, LANCL2, BASP1, GLA, CHKA, LRPAP1, KIF1B, PDGFC, COL23A1, CYSTM1, CSTA, CA2, LAMTOR4, RAB9A, SPECC1, LCP2, PLD1, SUSD1, SRXN1, CFLAR, PAK2, HCFC1R1, HECTD1, ARIH1, RIOK3, FMNL3, TM6SF1, STAG2, FOS, MSN, CCNY, RAB32, MSL3, MYADM, PHACTR1, DISC1, KDM4B, STXBP1, NFKBIZ, MGAT1, FAM20C, AFF1, UBAC2, PIK3C3, NINJ1, TAGAP, GATAD1, CXXC5, ZMIZ1, ICAM1, CHD9, SGK1, DAB2, MAML2, KCNE1, DNAJB11, PLCB1, SH3KBP1, HLA-DRA, ADGRE2, GPR183, MGST3, ZNF124, SPRED1, TBC1D9, CD300A, FABP4, SIRT2, SPPL2A, SIDT2, NCKAP5L, RAB2A, CCSAP, GNAI2, ACTR1A, CTSD, FAM13B, SLU7, SYNGR2, PLBD2, MBOAT7, ILRUN, SMCHD1, SCAF11, ZNF516, PHF11, ITGAV, HECA, RAB8B, SH3BP5, ERMAP, MAP3K11, PDK4, MEIKIN, ARL15, ZBTB21, SLAMF9, GRK3, OAZ1, OPN3, KCNE3, STX6, TEC, CCDC28A, SLC9D1, GLRX, MAPKAPK2, DYNC1H1, FOXJ2, MRTFB, SPTY2D1, SNX29, PHKB, ASAH1, ZXDC, NHSL1, RUSC2, TNRC18, TRIM25, CRYL1, ETV3, EHD4, VHL, PAFAH1B2, MBNL2, RNF19B, NOTCH2NLC, DTX3L, CCR1, CCL3, RAB1A, TAF13, EHBP1L1, MYO9B, ANTXR2, SLC31A2, PTPN6, IFIH1, ADAR, ZNF410, SFT2D2, CREBL2, EMILIN2, GOLIM4, ANAPC13, NPEPPS, HPS3, ELL, RASAL1, CD68, SLC22A15, OSBPL11, E2F6, FTH1, WSB1, FMN1, YKT6, IQGAP2, GM2A, SLC66A2, ARLN, STARD3NL, UBE2H, NBPF19, VMP1, RNH1, DIP2B, S100Z, NADK, TNPO1, IMPDH1, ZFYVE16, PSD3, ABR, GINM1, RARA, TPRG1, KDM7A, ALOX5, TRIB1, GMIP, IFI44L, MACROH2A1, PPIF, TSPO, ALPK1, SHC1, TFEB, TGFBR2, SELENOT, ABCC3, SETD3, MAP4K3, ATOSB, USP3, AP1AR, RASGEF1B, TPK1, ATXN3, AZIN1, ATXN7L1, UBR4, WNT2B, LY86, NRP1, PDLIM5, RIT1, ARSD, SUMF1, CTTNBP2NL, RB1CC1, QKI, SASH1, FRRS1, KLHL6, SMIM14, PAK1, CTSB, SETX, SLC17A5, STAT6, NFYC, SLC26A11, TXNRD1, CIRSR, EIF4E2, PPP4R1, CANX, ATG4C, FBXO42, RAB20, TREM1, ETV6, BID, PARVG, S100A9, IFIT5, FKBP15, GLB1, AVPI1, BTAF1, CEP170, LAMP1, CDK19, WDR81, USP6NL, COMMD10, SCARB1, RP2, GAA, VDR, OGFR, ARF3, PTGER2, CCDC112, RRBP1, VPS37A, SOD2, TCF25, ARF5, TNS1, SLC35A4, DOT1L, CD72, CD44, PAPSS1, SKIL, AP2A2, ZNF350, CLIP1, NLRP3, NCOR1, UGCG, MIDEAS, RAB7B, TENT4B, EXOC1, LCP1, LGALS3, ADAP2, TANK, ABHD12, TMT1A, RHOU, OSCAR, FBP1, EAF1, TULP4, JUP, PTGR3, SP3, MCTP1, PPM1A, CRTC1, MSR1, ATP1A1, IFNGR1, KPNA4, MTMR3, CERS6, SH3RF1, ITGB2, VIM, SCAMP2, FCGRT, SMS, FRMD4B, PI4KB, MARCKS, PID1, ZNF385A, IPMK, VPS13C, PNPLA8, CCNK, DTNA, NEK4, SPPL3, CLTA, CELSR1, OSER1, UBQLN2, NARS1, TBC1D12, HSPB1, TPM1, CCNL1, WWP2, ING2, NACC2, FYB1, PALS1, PLEKHO1, ACOT9, YPEL5, SESTD1, SNAP23, ASPH, TRIM34, CLIP2, PEPD, SERPINA1, UFM1, WIPF1, CAMK2D, PPP1R11, DNASE1L1, ATP6V1G1, ITSN1, LGALS9, AKIRIN2, KIAA2013, VKORC1, CAPZB, ARPC1B, UBR3, CLTC, MILR1, ATP5F1E, ZNF106, NAGA, HSPA5, MOB1A, TANGO2, IGF2BP2, AP5B1, STX12, TMEM33, HEBP1, PRKACA, SP1, CARD16, ACSS2, SLC12A6, MIER2, RTCB, HADHB, KLHL24, PTPRE, PDE1B, SLC43A3, CYRIA, ZNF277, SLC22A4, ATF3, SLC25A24, GRINA, MRTFA, TICAM2, SERPINB8, SMAP2, ATP6V1A, METTL9, COMMD9, POR, MGAT5, ZCCHC2, TLN1, CISD2, RAB11B, DRAM1, BAZ1A, CD302, PAIP2, CAPNS1, SVBP, WTAP, DENND4C, CYP1B1, PTPN23, AHNAK, BTG1, SORBS3, PARP4, VPS41, PLIN2, CD63, RNASEK, ATP7A, HERC3, TRAK1, TMED5, SUSD6, RASSF2, DUSP22, KIDINS220, PPP2CB, WASF2, UQCC5, CMTM7, MTMR6, EPS8, MBD6, SAP30BP, CSF2RB, FGGY, SESN1, IQSEC1, TMEM38B, RNASE1, QSER1, SAMD9L, FUCA2, PIK3C2A, FBXL3, CSF1R, IRF8, ZC3H12C, LRP10, FCAR, TBXAS1, NT5C2, PLEKHB2, FAM199X, HDAC9, HBEGF, YWHAZ, PYGL, STRN4, CTDNEP1, RNF135, CALM1, UBXN6, MAML3, TMX1, FEM1C, UBE2E2, FES, BAZ2B, AGO4, GGPS1, RENBP, RGS2, SCFD1, TEX2, NCEH1, CLCN6, SPG11, CREBRF, USP12, CRY2, SRD5A1, RRAGC, DOCK11, KIAA0513, ADAM28, DUSP1, CYRIB, SPINT2, PHF21A, JAZF1, ANTKMT, UBN2, FCHSD2, PILRA, CAPZA2, TNFAIP2, HOOK3, PPM1F, MIDN, MERTK, RAB31, NRAS, FCGR2A, ATG3, TDRD7, SLC38A7, EGR3, P4HA1, FRS2, NAMPT, C18orf32, DUSP6, WASHC4, SERPINB6, SEL1L, MLKL, CDC42, C14orf119, CDH23, RPS6KC1, CXCR4, RYBP, ME2, HEXB, TMEM51, EVI2B, SERPINB2, ATP6V1D, SLC66A3, ATP6V0E1, ZNF407, JUNB, CCDC9, UPP1, RAB12, DOCK4, GBE1, PLEK, OAS1, SNX16, SNX1, CCNI, PARVB, ADPGK, NLK, HDAC5, USF2, HNMT, BCL3, YWHAG, CAT, ARF1, ERP44, DOP1B, ZBTB33, MPP1, CNP, IGF1R, BROX, TSPAN4, DNAJC3, MYO1E, VAMP8, TFPI, BAG1, ERO1B, TBC1D5, ZNF710, DPYD, TRA2B, LSP1, CTNNBIP1, SNCA, LFNG, PPM1B, SAMD8, IFNAR2, CAMK1, EP300, MED25, VAPA, BNIP2, LAMTOR1, WASL, PCYOX1, UVRAG, ACTN1, RASSF3, DISP1, ATP6AP2, IL13RA1, SAT1, GNA12, CMTM6, INSR, AP1S2, TRAM1, GSTP1, GFOD1, TMED10, SLC7A11, PPFIA1, ANKH, GK, ACP3, ATXN7, FYTTD1, XRN2, SCYL2, NUDT14, SOS2, ARHGAP27, AKAP13, GASK1B, MAPK1, P2RX4, TOLLIP, DDAH2, TPM3, ARHGAP22, MR1, RABGAP1, KCNK6, ALDH3A2, ARPC5, VAC14, SETD7, CST3, SLC41A2, LACC1, ALCAM, CTNNB1, RUFY1, FNIP1, ARHGAP5, IFIT3, CEBPA, LONRF3, FNDC3A, HM13, CD93, CTNND1, SLC16A3, MRFAP1, FOSL2, CKAP4, PATL1, LY96, ANXA11, LTA4H, RCOR1, PPM1L, TMEM147, RILPL2, LDLRAD4, PDPK1, WDR11, WIPF2, KDM6B, CALM2, ITGAX, DIAPH2, IKZF5, AVL9, TCF7L2, PBX2, PLD3, TBC1D23, IL3RA, YY1, EEA1, FOSL1, GAB3, PLEKHA2, TRAF3, NAPRT, EPHB2, PLXNB2, ANPEP, MNDA, PALLD, CMKLR1, UBE2B, LAMTOR3, ZFAND6, ARL5B, AGTPBP1, TAOK3, MKNK1, SEMA6B, LYL1, PIK3R5, CCNYL1, JOSD2, PLA2G4C, ADAM8, ATL3, FGD6, NEK6, ACAP2, SPATS2L, RAPGEF2, EEIG2, RHBDF2, CXCL2, EIF5, C3orf38, EPB41L3, IFNAR1, PANX1, UBXN2B, TMEM9B, CDYL, SIAH1, NECTIN2, AP1B1, MAPRE1, TUBGCP3, RLIM, CRK, ABL1, POLD4, NEU3, CXCL16, HAVCR2, KLF7, SEC31A, SGMS2, NUDT16, CD164, PYCARD, NFKBID, SCML1, TLE3, UBE2E1
